Paper: PMC12735297
Gene lists read by software from the paper's tables and supplementary files (Rummagene). Names were converted to human gene symbols, whatever the organism studied; row order is not kept.

Column: NXG-2025-200134.nxml-Table_1-Gene
Genes (12): BSCL2, DYNC1H1, GDAP1, GJB1, HINT1, KIF1A, MFN2, MORC2, MPZ, NEFL, PMP22, SH3TC2

Column: NXG-2025-200134.nxml-Table_1-CMT_type
Genes (10): DYNC1H1, GJB1, JPH1, KIF1B, MORC2, MPZ, NEFL, PMP22, SH3TC2, TRPV4

Column: NXG-2025-200134.nxml-Table_2-CMT_type
Genes (8): DYNC1H1, GJB1, JPH1, KIF1B, MORC2, MPZ, NEFL, SH3TC2
